Paper: PMC5882149
Gene lists read by software from the paper's tables and supplementary files (Rummagene). Names were converted to human gene symbols, whatever the organism studied; row order is not kept.

Column: pcbi.1006074.s006.xlsx-minimally_mediating_RNAs-UBE2Q1
Caption: **S3 Table**  615 minimally mediating ceRNAs and 517 other mediating ceRNAs connecting the lost indirect cePathway relationship KEGG "DNA replication" and KEGG "WNT signaling".(XLSX)  Click here for additional data file
Genes (613): MEX3C, ARCN1, CNOT6L, AZIN1, SYNCRIP, EGLN3, FOXP1, CMTM4, SPIN1, KHSRP, ZCCHC14, HUWE1, FBXL3, SLC40A1, OCRL, ARRB1, H2AZ1, SYNM, TBPL1, NLGN2, DUSP7, DYRK2, BTBD3, LPGAT1, PLAGL2, UBAP2L, APAF1, G3BP1, KDELR2, BTG3, KDM6B, MACF1, NR3C1, ADD3, RAD21, SLBP, MEF2A, CTNNA1, MIER1, UBN2, BZW1, PRKAR1A, ZNF644, GUCY1A1, G2E3, CANX, IRF2, RCC2, LSM14A, TMX3, DYNC1LI2, SULF1, MYLIP, GFPT1, BBX, TBCEL, FOXK2, FAM120A, ACTN4, PIP5K1C, EPB41, ZSWIM6, SMARCE1, UBE4A, RB1CC1, RPRD2, QSER1, ZBTB44, AASDHPPT, STX6, BCLAF3, NUCKS1, TANC1, MCL1, ATP6V0E1, PURA, CDC73, SACM1L, YWHAH, ARID1A, PHIP, MAP2K4, ZNF800, PTPRJ, RBM23, ABHD2, RSRP1, MASTL, NEK9, JCAD, YWHAE, CSNK1G1, RO60, SERBP1, BTG1, CNOT4, USP47, DIDO1, CAP1, HSPA8, RSBN1, SP3, BAZ2A, SLC22A23, TMEM250, MAP3K2, UNK, CDS1, ZFYVE21, MED13, CDK4, ZNF217, SPRED1, VARS1, SF3B3, DAZAP2, WASL, HSPA1B, WDTC1, CD46, NUP58, KDM6A, CLASP1, BTF3L4, ZNF805, TENT4B, USP33, ATP11B, TSNAX, RBMS1, FOXO1, CUL3, CAND1, CCDC6, LRIG1, GNB4, SAMTOR, DCAF7, TMEM168, KMT5B, PTBP1, APPL1, ARL8B, REST, TNRC6C, ARRDC3, DEGS1, CIC, ZNF362, MEF2D, BCLAF1, ATL2, RAP2C, RPRD1A, PPM1A, MAPK6, M6PR, PIK3C2A, YY1, YRDC, MTR, MDM4, WAC, ZBTB39, SERPINB9, CLDN12, PKN2, FEM1B, TWF1, ZNF275, ZBTB38, OXR1, NCOA1, RALGAPB, VCPIP1, FOXK1, SGPP1, C5orf24, PAN3, RAB22A, PTP4A1, CD164, CCNJ, ANKRD11, MAPRE1, SLC15A4, ZNF567, SLC6A6, LMAN1, FAF2, NAP1L1, TMCC1, EIF1AX, MYO1D, SNX17, GORASP2, KLHL28, LIMK1, CHD2, NCOA3, KHDC4, ZNF770, SP1, LMTK2, PANK3, NFIA, MED1, HSPA13, ADGRL2, GLO1, LRRC58, FAM199X, BACH1, SRPK1, ERI1, NPAT, POU2F1, SKIL, ATXN1L, KIAA1217, USP30, EI24, CEP120, MIER3, CAMTA1, SPATA2, MSL2, PPP6C, SLC39A10, REEP5, ZNF92, FBXO28, ZNF12, GLS, TRPS1, ARHGAP5, ARL4A, AFF4, H3-3B, ARID5B, TIMCC, SOD1, ZNF618, PRKD3, MINDY2, WIPI2, TMEM87B, SOX4, CCNT2, NSL1, BRIX1, JARID2, STK35, CD2AP, CPD, ZNF664, TES, DDX5, CCDC117, PRPF40A, CPSF6, PLEKHB2, SHANK2, TNRC6A, CBX1, NUFIP2, NFIB, NAB1, NMT1, RAB11A, STXBP5, HNRNPUL1, VPS37B, ILF3, CNOT1, SGMS2, COPS2, NUP153, RANBP10, DCUN1D4, SYNRG, FNDC3B, PAPOLA, HMGA1, PIKFYVE, GAB1, ALDOA, FUBP1, TRIP12, ASF1A, VGLL4, CMPK1, CREBZF, ZNF134, NUS1, APH1A, RAB10, DDIT4, LIPT1, ZBTB41, BAMBI, GIGYF1, CCDC88A, ITPR1, NAA25, CDK19, SFPQ, OTUD7B, TAB2, TENT2, GALNT7, ZNF260, DCTN4, AHDC1, MIB1, UBE2Z, TP53INP1, CHST15, PTGFRN, EFNB2, DDX18, PCBP2, XRN1, RNF145, MTF2, CREBL2, MID2, PCGF5, SETD5, RNF38, HARS1, TNKS, PLAA, SLC25A36, MAPK1, HNRNPA2B1, FAM135A, PCGF3, FHIP2A, ZNF652, BAHD1, NR2C2, FAM91A1, TMTC3, INO80D, TGOLN2, ANP32B, TPD52, TJP1, CNP, TMEM64, MFF, LCLAT1, GLCE, TFDP1, FBXW7, LTA4H, SPEN, ATMIN, HMGXB3, TRAM1, WDR37, ZMAT3, AMMECR1, CCNG2, LRRC8D, MARCKS, ATXN1, EIF3F, CCT6A, ETNK1, SOCS5, STARD13, SPATS2, CLCN6, CLCC1, RAB11FIP1, SGK1, PAFAH1B2, CKAP4, ELL, PHC3, ANKIB1, ING3, NIPA2, RNF138, MAPK1IP1L, CCNB1, DCP1A, SLC9A6, ENAH, SCAMP1, NEDD4L, PDK3, MAN1A2, SGK3, FAM3C, XYLT1, CLTC, ZNF473, SNRPB, SLC23A2, LARP1, GRB10, ANKFY1, ANKRD52, VHL, PGGT1B, AFF3, NBN, IGF1R, CTDSPL2, PEDS1-UBE2V1, TNPO1, STAU1, ZNF609, POGZ, ZBTB5, NDFIP1, TARDBP, PEX13, LMO4, RPL15, CNOT6, HSP90AA1, MARK3, GGA1, IGSF3, ASH1L, NSD1, SPRYD4, ATG16L1, AHSA1, ZNF562, AAK1, AMD1, XIAP, WDFY3, PDE5A, DSTYK, PURB, SSR3, ARF1, ARK2N, VAPB, TGFBR1, CBX5, PHAF1, SOCS6, C6orf62, GATAD2B, CREB1, TMEM123, C11orf58, RFX7, HYCC2, RNMT, TFG, MYCBP, CENPN, RBBP5, YES1, POLR1F, RASA1, TAGLN2, SEC61A1, DENND1A, MAT2A, DCP2, SLC71A1, ZNF146, PLEKHA1, SLC30A7, PDIK1L, NME1, LRP12, TOLLIP, REEP3, TPRG1L, IER3IP1, TADA2B, PHF12, TENT5C, CDKN1B, AP2B1, PAFAH1B1, NIPA1, BAZ2B, CALM3, UBXN2B, LASP1, FRS2, CDC42SE2, MAST4, KLHL15, ZHX3, ARHGAP1, PIP4P1, PSIP1, LIN54, FNDC3A, JMJD1C, RALBP1, KDM2A, TET3, LARP4B, RAB14, SNX18, CBFB, PDZD11, USP31, ZNF17, AKAP11, KIF5B, TBK1, SFXN5, CRIM1, IL6ST, BAZ1A, ZFP36L1, NAA15, PHACTR4, PDRG1, PFN2, YWHAZ, CDK13, YTHDC1, RLIM, UHMK1, RALGPS1, CD47, BMPR1A, RAB34, IDH1, ARF4, ZNF680, GXYLT1, RBSN, MARK2, KIT, JADE1, ZNF704, CRKL, OTUD3, SNIP1, TRAF3, KDM7A, MINK1, SLC38A2, NHLRC2, VEZF1, PIP4K2C, CSNK1G3, FMR1, TRIM23, SET, SKI, PRNP, RNF149, CBY1, DICER1, PTPN14, UBP1, GNB1, ZNF43, SLC25A32, TMEM170A, WDR5, TNRC6B, BAP1, NOTCH2, MSL1, FOXO3, SIX4, RCOR1, PTGR3, XPO4, ELAVL1, HDGF, SUPT7L, WASF2, PRKAA1, SLC39A9, CELF1, ANK3, RBM12B, BHLHE40, KPNA2, SYPL1, LEPROTL1, ATM, SUB1, RAPH1, RDH11, RICTOR, FBXL19, TAOK1, BTBD7, MAP3K1, WEE1, RAB11FIP2, BAG4, SLF2, SHOC2, ZHX1, AEBP2, BCL2L11, ZBTB4, MBD4, ZDHHC7, SMAD5, SMARCD1, TNIP2

Column: pcbi.1006074.s006.xlsx-Other_mediating_RNAs-PGAP1
Genes (515): SLC7A1, ATXN7L1, TOP2B, SLC12A6, WDR26, ZWINT, SRF, EDEM1, SLC11A2, ARID4B, KDM5C, GRPEL2, PXMP4, GTPBP10, MET, ENTPD4, ACVR2A, ZFC3H1, TMEM167A, SLC46A1, MAP2K3, MRTFB, KAT2A, ETV6, DST, FBXO45, TMEM127, G3BP2, TENT5A, SRGAP1, MED13L, TRIM4, YTHDF3, ZMYM4, LDLR, MAP3K14, SINHCAF, LMLN, SBNO1, TRIM37, PPP1R3B, H4C14, RPRD1B, TESK2, TGFB2, EZR, ERBIN, RAB1B, MTA2, PTPRK, MTPAP, KLHDC10, SSX2IP, ACBD3, RAB5A, ATXN7L3B, EIF1AD, HIF1AN, AP1B1, ZNF518A, BBS10, GOLPH3, PDCL, EPC2, TTC9, GCC1, USP36, EMSY, TMEM106B, NCKAP1, SMCR8, NUDT21, AGGF1, SPOPL, SMG1, POGK, KIF2A, PDE12, RBM25, ZNF507, MAP3K5, HNRNPH3, NRIP1, CILK1, EPHB4, UCK2, SETD2, ZMYND11, UBR7, NCBP2, DNAJB9, JMY, USP45, KIF3B, UBE2V1, RAB5B, DLG5, UBTD2, SOX12, AHR, EEF1A1, SPTLC2, USP28, NUP42, UNG, GALNT1, MBOAT2, RANBP6, PGK1, CTDSPL, IDS, SLC4A7, AGFG2, TMOD3, TMEM9B, TTPAL, GOLM1, ACADSB, PRRG4, PNN, USPL1, SIRT1, FYTTD1, TNFAIP1, PHF13, TOM1L2, IPO7, DR1, PIGA, MALT1, RNF6, ARRDC4, SMARCD2, SLMAP, MYLK, RRM1, BIRC6, AGPAT5, FCHO2, PITPNB, SCRIB, SMYD5, SMARCA4, CLCN3, NFYA, ADAR, USP6NL, NKRF, C6orf120, RNGTT, RIC1, SNX1, SREBF2, ZBTB11, LRRC8B, ERBB3, LSM14B, GNAS, VCF1, IREB2, TOP2A, PRRC1, TARS1, ANKRD50, RPL19, SLC33A1, FBXO21, FRYL, NSD3, NDEL1, PRELID3B, CDC5L, PMPCB, CENPQ, ZNF100, AFTPH, LUZP1, ANKRD17, ARFIP1, TMBIM6, SLC39A1, SLC25A1, ESRRA, ASXL2, PJA2, LYSMD3, MAT2B, SLC39A6, CNOT2, OGT, PLEKHF2, IRF2BP2, TOMM20, ZBED4, EEIG2, ARL4C, ANKRD28, NUCLEOLIN, ZC3H11A, PHF20, SIGMAR1, CNOT7, SEMA4B, RNF34, THUMPD3, NPEPPS, PTBP2, ADNP2, POLR2A, CSNK1D, NUTF2, DHX36, EEF1G, ELF2, ZMYND8, CPEB4, DPP9, ARIH1, DCTN5, HES1, NUDT19, RNF44, GPATCH2, NIPBL, ITCH, SPIRE1, KDM5B, RTN4RL1, MTF1, TTYH3, MECP2, PKNOX1, RABGAP1, RRN3, USP1, MED21, TMPO, GABPA, TAF4, KIAA1191, ATRN, STK4, NEO1, BAG5, ZNF254, DHX33, VPS26A, THUMPD1, BRD4, SEC23B, SUPT16H, SH3RF1, ARHGAP12, PALS1, YTHDF1, IKBIP, LPP, ARHGEF12, BHLHE41, MEIS1, C5orf15, NBEA, INSIG2, MAML1, EPRS1, ATG2B, EHMT1, BRD3, SEPHS1, ZDHHC20, DNAJC3, RBBP6, DENND11, CRLF3, HNRNPC, VAPA, MIDN, CAMSAP1, FRMD6, PPP1R10, E2F5, EIF2A, POLR2H, RACGAP1, THBS1, RBM26, MID1, PHKA1, AKAP1, ARF6, MPRIP, RUNX1, SIPA1L2, HIF1A, ACVR1, NEBL, ANKS1A, ZNF292, STX16, MLLT6, RNF111, DMXL1, DSN1, ATXN7L3, SON, C12orf76, SUZ12, RNF2, HMGXB4, KLHL9, WDR43, BPTF, GPBP1, HYCC1, BRWD1, CAPRIN1, STAG2, RELCH, ADAM10, PTPA, CCT3, UBFD1, SH3BP4, RAB21, TMED7, DNAJC16, MED4, TMEM185B, CEMIP2, SEC63, STAM2, KPNA6, ATP2B1, ZNF107, PIP4K2B, ZNRF3, NXT2, MIGA1, REPIN1, DIP2A, VPS36, SEC61A2, TRAM2, RAB8A, ARF3, ZNF780B, SEL1L3, VPS4B, LARP4, ADIPOR1, WDR44, C1orf52, UNKL, SSRP1, NAA30, METTL14, DOCK4, AVL9, TEX2, KCTD2, RPL38, ZNF267, ZNF395, CDC23, USP46, ELMO2, PSMA4, DNAJB6, LAMP2, VPS54, ZBTB10, TCERG1, TRIM2, COX7A2L, RAB9A, ARHGAP26, PCGF2, UBQLN2, FAM117B, PUM1, TANC2, GIT2, PAICS, RBMX, LRRC57, ESR1, PHAX, SFT2D2, PTGES3, CDC50A, NPTN, CASC3, TMF1, UBE2G1, TOM1L1, ABCE1, SLC2A1, ARID2, SESN1, DYNLL2, HIPK3, VAMP2, RAB18, SPTY2D1, WDR1, TM9SF3, VEZT, SMARCC1, NIBAN1, EPM2AIP1, UBE2N, CRTC2, CCT4, ZNF317, SH3PXD2A, MTMR4, EIF4A2, LNX2, ALG10B, KCTD7, OBI1, ACSL3, RBM12, SF3B1, HYOU1, USP37, WDR33, WWTR1, MYH9, KIF21A, LATS1, CYLD, NAMPT, TPM4, GDI2, SFMBT1, CMTM6, CBX3, AP3B1, NAV2, GOLM2, EYA3, CTNND1, TNFRSF10B, PRDM1, PDE7A, F3, GNPDA2, CNOT8, MYB, GGA2, MTNAP1, C2orf42, PARP1, DNAAF9, COPS3, ANKRD12, GPCPD1, FNBP1L, HSP90B1, KIF3A, MTX3, PCNP, GCH1, EIF4B, KLF6, ZNF780A, MCCC2, GPATCH8, BTAF1, WDR20, PGRMC1, TATDN2, ANKRD13C, PGM2L1, NACC1, ARL15, ENC1, TXLNA, KPNB1, ENPP5, STC2, INHBB, XPO1, DOLPP1, CDK17, CFAP97, JADE2, LRCH1, CCT2, CKAP2, TENT4A, SLC35F5, PPM1D, SNX30, RUBCN, ZNF180, ATRX, ABRAXAS2, SYAP1, TTLL12, SNX27, ALG13, FBXO30, BRCA1, KBTBD2, LIN7C, TMEM267, BCOR, FOXP4, IP6K1, INO80, PHF3, ZNF207, FCHSD2
